Paper: PMC5682306
Source: Rummagene, which extracts columns of genes from supplementary tables. Genes are given as human symbols even where the study used another organism, and not in the table's order.

Column: fimmu-08-01492.nxml--Unnamed_0
Caption: been identified on CD4+ T cells from experimental VL models and VL patients (Table **1**)  Immune checkpoint molecules tested for therapeutic effects in leishmaniasisVisceral leishmaniasisIL-10PD-1PDL-1/2CTLA-4OX40CD40CD28CD80/86ICOS
Genes (6): CD28, CD40, CTLA4, ICOS, IL10, TNFRSF4
